Paper: PMC4871587
Source: Rummagene, which extracts columns of genes from supplementary tables. Genes are given as human symbols even where the study used another organism, and not in the table's order.

Column: pone.0155802.s007.docx-0-Gene_Symbol
Caption: genes identified by the authors to periodically expressed during cell cycle, 112 (list in **S5 Table**)  The list of known cell cycle genes enriched with the GC-rich motif A1 in their promoters.From the set of 1134 genes identified to periodically expressed during cell cycle, only 112 were found to have the GC-rich motif A1 in their promoters. This low overlap (~10%) demonstrates that the GC-rich motif is not significant in the cell cycle, in agreement with previous results in that the cell cycle and the periodic activation of gene expression during somitogenesis are two separate and independent processes.(DOCX)  Click here for additional data file
Genes (37): ABCC1, AFDN, ARHGAP8, B4GALT1, BAIAP2, BMI1, BMP2, BRD7, CCNB2, CCND1, CCNE1, CDC25B, CDH24, CDKN2C, DUSP4, EZH2, GADD45A, GAS1, GAS6, H1-0, INSM1, INSR, LMNA, LRRFIP1, MAN1A2, MNT, NFIC, PATJ, PLAG1, RAD54L, RERE, RUNX1, SELENON, SRD5A1, UBE2D3, VEGFC, YWHAH

Column: pone.0155802.s007.docx-0-Gene_Symbol_1
Genes (37): ADCY6, BAG3, CAPN7, CASP3, CCNF, CDC20, CDC25C, CSH2, CTCF, CTSD, DONSON, DSP, E2F1, EIF4EBP2, GCLM, HIF1A, MBD4, MDM2, MET, MGAT2, MUC1, PCNA, PDGFA, PIK3CD, PKNOX1, PPP1R2, PPP2CA, PTPN9, RECQL4, ROCK1, SLC22A3, STAG3, TACC3, TRIP13, TSN, TXNRD1, UBQLN2

Column: pone.0155802.s007.docx-0-Gene_Symbol_2
Genes (38): ACYP1, ANLN, AP3D1, BARD1, BIRC2, BRCA1, CD24, CDC42, CDR2, CHAF1B, CKS2, COL7A1, DHFR, EBI3, EIF4E, FYN, FZR1, GNB1, HRAS, ITGB3, ITPR1, KIAA1586, KPNA2, LMO4, MCM4, MCM6, MKI67, NUDT4, POLD3, PRPSAP1, PSEN1, RAN, RANGAP1, RFC2, RNPS1, RRM2, TIMP1, UACA

Column: pone.0155802.s004.docx-0-Gene
Caption: errors of the genes with two peaks of expression, are provided as supplementary material (**S2 Table**)  The list of genes with two peaks of expression during chicken somitogenesis.The timing of genes found with two peaks of expression during chicken somitogenesis, ranked according to their LS p-value and the regularity of the profile. Times in minutes assume a 90mn periodicity for every transcript and errors are computed by adding to the original transcript source of noise typically found in microarray experiments.(DOCX)  Click here for additional data file
Genes (80): AIP, AKR1A1, ALG2, ANKHD1, ARHGAP42, ARL9, ARPC2, BBS9, BCAS2, BCCIP, BORCS8, BUD23, CCNK, CEP55, COX18, CP, CST3, CWC15, DCTN5, DDT, DLL1, DNAJC27, DNAJC3, ESD, FADD, FAF1, FBXO30, GMDS, GPN1, H1-2, HJURP, HMGCL, IDH3B, IFT52, IRAK1BP1, IRF2, LLPH, LTO1, MADD, MAP3K7, MLEC, NIP7, NUP50, OAZ2, OXCT1, PDCD4, PFDN1, PKN2, PKP4, PLEKHO2, POLR1F, POLR2C, POP5, PPFIA1, PPHLN1, PPP1R8, PRADC1, PRKCI, PWWP2A, RAB33B, RAB5B, RAF1, RANBP1, RAP2C, RARB, RBM38, RNF126, SAMD15, SIRT4, SLC9D1, SOX5, SPTBN1, SUCLA2, THAP12, TOE1, TRIM13, TYW2, VPS18, WNT11, ZNF821

Column: pone.0155802.s003.docx-0-Gene
Caption: 20 genes with one peak of expression and the full list is provided in **S1 Table**  The list of genes with one peak of expression during chicken somitogenesis.The timing of genes found with one peak of expression during chicken somitogenesis, ranked according to their LS p-value and the regularity of the profile. Times in minutes assume a 90mn periodicity for every transcript and errors are computed by adding to the original transcript source of noise typically found in microarray experiments.(DOCX)  Click here for additional data file
Genes (209): ACAD8, ACSBG1, ACTR8, ADAT2, AHCTF1, ANKHD1, ANO1, ARMC8, ATF7IP, ATP5MC3, ATP5MG, ATP6V0C, ATXN7L1, AXIN2, AZI2, BCAS2, BPGM, BRD9, BTBD7, CASP2, CCDC14, CCDC88A, CD151, CDC7, CDKAL1, CEP76, CHMP5, CHTOP, CLCN3, CMKLR2, COG2, COPG1, COPG2, COPS8, COQ8A, CTNNB1, CTNND1, DACT1, DERL2, DHX29, DIAPH3, DNAJB14, DNAJC8, DOCK7, DPY19L3, DTL, DUS2, DUSP22, DYNC2H1, EHD3, EIF4H, ELP4, EPC2, EPHB6, EVL, FAF2, FAM32A, FAR1, FBLN2, FEM1C, FGF3, FPGT, FUBP1, GFPT2, GNB1L, GOLT1B, GPR15, GRB2, HAS2, HCFC2, HERC1, HES1, HES5, HEY1, HOMER3, ID1, IFT27, IPO5, IPO7, KCTD2, KDM4B, KIF18A, KIF5B, KLHL12, LFNG, LYRM1, MAD2L1, MAP2K6, MCPH1, MDH1, MELK, METTL2A, MFSD1, MIEF2, MLLT6, MNAT1, MPC2, MPZL2, MRPL32, MRPS34, MRPS7, MSI2, MTIF3, NAALADL2, NACA, NANS, NCAPD3, NCOR1, NDUFA9, NDUFC1, NFE2L1, NPM3, NPY2R, NUDCD3, NUP155, NUP37, OLA1, P4HA2, PAXIP1, PCDH20, PCSK5, PEX16, PHYH, PIGW, PIK3CA, PLCG2, POLR3E, PPP4R3B, PPWD1, PSMB7, PSMC3, PSME3, PTER, PTPN13, PTPN4, PTRH2, RAB3GAP1, RAF1, RBBP4, RBM22, RBM45, RBM46, REPS2, RIMS1, RORA, RPLP1, RRAGB, RRM1, RRM2, SEC14L1, SECISBP2, SEMA6D, SERBP1, SESTD1, SGCG, SH3BP2, SH3KBP1, SHCBP1, SHPK, SLC12A2, SLC22A5, SLC30A6, SLC49A3, SLIT3, SMC6, SMU1, SNRPD1, STAU1, SUCLG1, TAB3, TBXT, TCEA2, TCERG1L, TCTN1, TET1, TEX264, TIMM9, TMA7, TMEFF1, TMEM106B, TMEM14A, TMEM178B, TMEM237, TMEM50A, TMEM59L, TNRC6C, TOMM20, TPD52, TPM1, TPX2, TRAF1, TRMT10C, TTK, TUBA1C, UBE2L3, UBQLN1, URM1, USP38, UTRN, WBP4, WDR33, WLS, XPO7, ZBED4, ZBTB8B, ZFC3H1, ZMYM2, ZNF207, ZNF511
